Paper: PMC11239972
Source: Rummagene, which extracts columns of genes from supplementary tables. Genes are given as human symbols even where the study used another organism, and not in the table's order.

Column: DataSheet1.docx-0-Gene
Genes (6): CDK2 MDM2 BCL2 TP53 AKT2 GAPDH

Column: DataSheet1.docx-3-Targets
Genes (37): MAPK14 NTRK1 FGF2 MET EGFR ABL1 IGF1R PRKCA TERT PIK3CA EZH2 KDR PIK3CB STAT3 TLR2 PARP1 HIF1A IL2 PPARG AR MAPK8 PPARA KIT PTGS2 PIK3CD PGR MAPK3 MTOR MAPK1 JAK2 ESR1 MCL1 TNF TLR4 GSK3B SYK FLT1

Column: DataSheet1.docx-4-RAF1
Genes (81): PLAU ESR2 EPHA1 ALK SHBG SLC9A1 CTSL AKR1C1 NR1H2 MMP1 CTSS TOP2A PLK1 PTGS1 CYP19A1 CA12 FGFR2 CCR2 KCNK3 MDM4 PTGER4 TRPV1 IDO1 PTGES CD38 PRKCD ROCK2 NDUFA13 SPHK1 EPHB2 CDK9 AURKB PTPN6 CHRNA4 TGFBR1 SOAT1 PTGER2 EPHB6 VCP HPGD CDK1 DUSP3 NDUFB8 MMP7 CSF1R NDUFS6 COL18A1 TEK CYP27B1 LPAR2 NR1I2 LPAR3 BCHE ABCG2 P2RX7 PTGER3 PIK3CG APEX1 BRD4 APOB TRIM24 AURKA UGCG DHCR24 RARA GRIN2B CTSB KAT5 ACACB PKM FABP5 JAK3 EPHA3 AHR NR3C1 ABCC4 AKR1C3 ROCK1 SLC10A2 FABP4 CDC25A
